Paper: PMC7598246
Source: Rummagene, which extracts columns of genes from supplementary tables. Genes are given as human symbols even where the study used another organism, and not in the table's order.

Column: cancers-12-02730.nxml--Target_s
Caption: candidates had known roles in HCC. The final prioritized drug list is shown in **Table 2**  Prioritized LINCS drug predictions for reversing HCC sorafenib resistance using the Huh7-R-A7 gene signatureABL1,SRC,EPHA2,LCK,YES1,KIT,PDGFRB,STAT5B,ABL2,FYNARTUBB1,BCL2,NR1I2,MAP4,MAP2,MAPTCDK4,CDK6TYMS,ATIC,DHFR,GARTESR1CYP19A1,CYP11A1CYP19A1ABL1,KITDNABRAFVEGFR2,FGFR1,FGFR2SYKPRKCBCYP17A1FLT3FNTB
Genes (9): FLT3 FNTB BRAF PRKCB CYP17A1 AR CYP19A1 ESR1 SYK
